Paper: PMC10308767
Source: Rummagene, which extracts columns of genes from supplementary tables. Genes are given as human symbols even where the study used another organism, and not in the table's order.

Column: 12929_2023_940_MOESM1_ESM.docx-5-gene
Caption: Protein samples (20–50 μg per lane) were separated through 7–**1**  Additional file 1: Table S1. Antibodies used for Western blotting. Table S2. Antibodies used for immunofluorescence staining. Table S3. STR profiling of MIA PaCa-2 and MIA-SR. Table S4. STR profiling of NCI-H23 and H23-SR. Table S5. STR profiling of LU65 and 65-SR. Table S6. Non-silent genetic variants present in sotorasib-resistant cells but not present in parental cells identified by whole exome sequencing. Figure S1. Relative growth rates of MIA-PaCa-2, NCI-H23, and LU65 cells and their sotorasib-resistantsublines MIA-SR, H23-SR, and 65-SR cultured in the different concentrations of sotorasib for 3 days. Data are presented in terms of the fold-change values relative to the growth rates of cells cultured without sotorasib. ****P < 0.0001. Figure S2. Relative growth rates of the 65-SR cells cultured with or without 5 μM sotorasib. Data were normalized to the cell numbers noted after the 10-day-long treatment. Figure S3. A Quantification of the total ROS levels in the MIA-SR, H23-SR, and 65-SR cells cultured with or without 5 μM sotorasib for 3 days; the levels were measured through CellROX staining and flow cytometry. B The MIA-SR and H23-SR cells were cultured with or without 5 μM sotorasib in the presence of 2 mM NAC. The cells were counted on Day 11. Data are presented in terms of the mean ± standard deviation values of three cell culture replicates. ***P < 0.001, and ****P < 0.0001. Figure S4. Phase-contrast microscopy images of the MIA-SR and H23-SR cells cultured with or without 5 μM sotorasib for 8 days. Figure S5. Time-lapse microscopy images of the H23-SR cells cultured with or without 5 μM sotorasib for the indicated days. The yellow arrows denote mitotic cells. Figure S6. Effects of encorafenib on levels of p-ERK, ERK, p-RPA32, p-CHEK1, and p21 in the H23-SR cells levels with or without 5 μM sotorasib; protein levels were measured through Western blotting. Figure S7. Representative images of immunofluorescence staining and quantification of nucleoplasmic bridges and micronuclei in the H23-SR cells cultured with or without 5 μM sotorasib, 100 nM encorafenib, or both. The yellow arrows denote the locations of micronucleior nucleoplasmic bridges. *P < 0.05, ***P < 0.001, and ****P < 0.0001. Figure S8. Results of annexin V/PI flow cytometric assay on the H23-SR cells cultured with or without 5 μM sotorasib, 100 nM encorafenib, or both. Figure S9. Effects of sotorasib withdrawal on the levels of p-MEK1/2 and p-ERK in the 65-SR cells; protein levels were measured through Western blotting. Figure S10. Effects of encorafenib on tumor sizes and body weights of experimental mice. The 65-SR cells were subcutaneously implanted into the flanks of 6-week-old female NOD/SCID mice. Sotorasib was orally administered at 10 mg/kg/day to all mice one day before injection and throughout the experiment. After the mean tumor volume reached at least 100 mm3, the mice were treated with encora [...]
Genes (96): MUC2 MADCAM1 IREB2 TARS3 SPANXC AKAP13 FKRP PML REPIN1 RGMA TMEM266 MMP13 REST CACNA1I EFL1 CYP1A2 PFAS INF2 AFF2 LMAN1L SERPINA11 MAN2A2 KIF26A CALML4 UTS2B ZNF839 MOK SYNM FCRL3 SUPT7L TTC7B CCDC197 SLC24A4 TMEM178A ATXN3 MPHOSPH8 PCSK6 CATSPERB TUB UNC45A CGREF1 PTCHD3 ZFP36L2 ZNF592 SERPINA12 TNFAIP2 GIMAP1 GABRG1 COA8 UNC79 ZNF710 ATP11C LOXL1 COL27A1 ALPG MYCBP2 NOX5 BDKRB1 SEMA4B TG ITGA11 ZNF467 CYP1A1 C14orf180 LGI2 EXOC3L4 PILRA MARK3 SERPINA1 IPO7 GDPGP1 SYNE3 KCNK13 TCL1B PRMT2IP ARNT2 VPS13A CSK MYRF MFHAS1 PCSK5 WDR93 PRR36 MTA1 MESP2 LYSMD4 ATOSB ACAN BCL2A1 FBXO40 AEN FGD2 PSTPIP1 AHNAK2 RUSC1 EFCAB11
